Paper: PMC12619808
Source: Rummagene, which extracts columns of genes from supplementary tables. Genes are given as human symbols even where the study used another organism, and not in the table's order.

Column: 11306_2025_2337_MOESM5_ESM.xlsx-OG_vs_NK-Gene_Symbol
Genes (100): APOL1, ORM1, SRGN, OLFM1, CD44, HBA1, CFHR1, DBH, NID1, C4B, HRNR, C3, KRT6A, OGN, KRT3, S100A9, IGL, AHSG, HP, FLG2, LDHA, ICOSLG, CTSG, SERPINE2, ATRN, KPLCE, GALE, APCS, UBB, KRT1, HBA2, DCD, KRT71, VASN, F12, PIGR, LAMP2, CAMP, IGFBP6, APOB, MASP2, APOM, TPM4, ITGA2B, PFN1, SELL, TTR, ANG, GP5, PI16, CDH5, KRT16, SERPINA3, CA1, SERPINA1, AZGP1, EIF4G3, CST3, MINPP1, TF, DEFA1, RNF123, PON3, KRT14, APOA2, FETUB, TALDO1, KRT10, CSF1R, KPRP, SNCA, ALB, S100A8, KRT17, AFM, TPM3, COMP, TMSB4X, SERPINA5, DKK3, PROCR, FERMT3, H1-4, N4BP2, ORM2, HBB, KRT2, FCGR3A, CRTAC1, KRT9, FGA, HBD, KRT5, PRSS1, MAN1A1, APOD, HRG, HSPA5, HLA-A, CP
